Gene lists read by software from the paper's tables and supplementary files (Rummagene). Names were converted to human gene symbols, whatever the organism studied; row order is not kept.

Genes (185): AXIN2 RUNX1 NTRK1 PPP2R1A PARP1 FBXW7 TP53 ARAF MAD2L2 RAF1 RHEB DNMT1 BRCA1 BRCA2 NOTCH2 FANCC PTPRD KMT2D FRS2 MAPK1 MITF RB1 MEN1 MAP2K4 HRAS NOTCH3 SETD2 ERCC2 SOX9 NBN ERCC5 BRAF RHOA SMARCA4 KEAP1 DICER1 KDM5A CREBBP RAD50 SYK PTPRT CTNNA1 BAP1 ARID1A SMAD4 CHD2 FGF14 ERBB3 RBM10 SMARCD1 MSH3 ARID1B RETREG3 RNF43 POLE POLD1 PIK3R1 TET1 ATRX FAT1 CTCF RYBP ASXL1 PHOX2B E2F3 PLCG2 NOTCH4 CIC MYH9 PREX2 KAT6A KDM5C BARD1 RAD51C PTEN PTCH1 SPEN PBRM1 ATM STAT3 JAK2 GRIN2A ERCC4 NF1 INPP4B CTLA4 JAK3 ARID2 STAG2 ERRFI1 CUL3 ASXL2 H3-3A NCOR1 KRAS MSH6 PMS1 SLIT2 TP63 RAD54L CDK12 ERBB4 RPTOR ACVR1B ROS1 RAD51D B2M STK11 CTNNB1 BLM ERBB2 DAXX SMAD2 FUBP1 FANCD2 PIK3C2G JAK1 CHD4 FGFR4 TET2 RASA1 VEGFA MLH1 YES1 NTRK3 MAGI2 EGFR AMER1 BCOR FANCL GATA3 NRAS HNF1A LOC102724594 GNAS SDHA KMT2C IRF2 MALT1 SMARCB1 PRKCI RANBP2 LRP1B RICTOR ERCC3 IGF2 PTPN11 MAP3K1 CHEK2 APC MTOR DNMT3A TSC1 EP300 ATR XPO1 PRKDC KDM6A PAK3 NOTCH1 MED12 GSK3B CDKN2A MSH2 CDH1 CYLD CHEK1 LZTR1 MAP3K5 TGFBR2 PIK3CA PALB2 NF2 WT1 RPS6KA4 ARID5B PRDM1 PMS2 MYD88 TGFBR1 VHL PTPRS AXIN1 FLCN MAP2K1
Column: mmc1.xlsx-Supplementary_Table_3-Supplementary_Table_3_Prevalence_of_gene_mutations_according_to_LEGACY_molecular_classification; mmc1.xlsx-Supplementary_Table_4-Unnamed_0

Genes (5): CDH1 ATM BRCA2 RHOA SMARCA4
Column: mmc8.pdf-0-KMT2D

Genes (6): RHOA CDH1 BRCA2 ATM SMAD4 SMARCA4
Column: mmc8.pdf-0-KMT2D_1

Paper: PMC11926697
